Source: Rummagene, which extracts columns of genes from supplementary tables. Genes are given as human symbols even where the study used another organism, and not in the table's order.

Genes (23): LIPA, C2CD4C, ADGRL2, GLS2, CALD1, FHOD3, MDGA1, MYBL1, NPIPB3, TEAD1, VIM, H2BC11, DHRS12, ZNF260, WIPF1, FTO, ZNF713, ROR1, KIAA1549L, RASEF, PTPRZ1, H4C14, TSPAN3
Column: DataSheet_2.docx-1-Unnamed_0
Caption: Cancer Staging Manual (8th edition). The clinical characteristics of all patients are listed in **Table S1**  Click here for additional data file

Paper: PMC8170325
